Paper: PMC9931718
Gene lists read by software from the paper's tables and supplementary files (Rummagene). Names were converted to human gene symbols, whatever the organism studied; row order is not kept.

Column: 41467_2023_36451_MOESM4_ESM.xlsx-Sheet_1-Enriched_proteins_from_HEK293T_cell_lysate_significant_in_both_comparisons_C2-eAp3A_vs_beads_and_vs_Ap3A_with_a_t-test_difference_1
Caption: To study the human AMPylated proteome, we designed and synthesised a C**2**  Supplementary Data 2
Genes (387): AAMDC, ABCE1, ACAT2, ACTL6A, ACTR2, ADAR, ADH5, ADI1, ADRM1, ADSL, ADSS2, AHCYL1, ALDH18A1, ALDH2, ALDH5A1, ALDH6A1, ALDH9A1, ALDOA, ANLN, ANP32B, ANXA6, API5, ARCN1, ASNS, ATF1, ATG3, ATP6V1A, ATXN10, ATXN2L, ATXN7L3B, BABAM1, BAG2, BAG3, BCAT1, BDH2, BLVRB, BRAT1, BTF3, BUB3, C1orf122, C1orf174, CAPZB, CARHSP1, CASP3, CBS, CBX3, CCT2, CCT5, CDC37, CDC42, CFL1, CHMP1A, CHORDC1, CIAPIN1, CLIC1, CLIC4, CLTB, CMPK1, CNBP, CNN2, CNN3, COA7, COPA, COPS3, COPS4, COPS5, CORO1C, COX17, CPNE1, CPNE3, CRKL, CSDE1, CTH, CTPS1, CTTN, CUL2, DARS1, DDB1, DDX39A, DDX39B, DDX6, DENR, DFFA, DHX15, DHX9, DLD, DNAJC10, DNAJC7, DPP9, DPYSL2, DPYSL5, DSTN, DTD1, DUS1L, DUS2, DUT, DYNC1LI1, ECHS1, EDC3, EIF2S2, EIF3E, EIF3G, EIF3H, EIF3L, EIF4B, EIF4G1, ELOC, EPRS1, ERCC4, ESD, ETFA, EXOC1, EXOSC10, EXOSC4, EXOSC6, FDX1, FH, FKBP3, FKBP4, FKBP5, FLNA, FLYWCH2, FN3KRP, FSCN1, FTO, G6PD, GALK1, GANAB, GATD3, GFUS, GGCT, GINS1, GLMN, GLRX, GLRX3, GLUD1, GLUL, GMPS, GNL3, GPS1, GPX1, GPX4, GRHPR, GSTM3, GSTO1, HADH, HARS1, HCFC1, HDHD5, HELLS, HGH1, HINT1, HMGB3, HMGCS1, HNRNPA0, HNRNPA2B1, HNRNPF, HNRNPL, HPRT1, HSDL2, HSPBP1, HSPH1, IDH1, IL18R1, IMPDH1, IMPDH2, IRS4, LAP3, LARS1, LASP1, LDHA, LIMD1, LRRFIP1, LSM5, LSM6, LYPLA2, MACROD1, MAGED2, MAP2K3, MAP4, MAPK1, MAT2A, MCM7, MCMBP, MCTS1, MDH2, MRPS23, MSH2, MSN, MTA2, MYH14, MYH9, NAA15, NAA50, NCAPH, NIT2, NLE1, NOSIP, NSUN2, NT5DC1, NUBP2, NUCLEOLIN, NUDCD1, NUDCD2, NUDT21, NUDT5, NUSAP1, NUTF2, OGT, P4HB, PCBP1, PCLAF, PCYT2, PDCD4, PDCD6IP, PDHA1, PDHB, PDIA3, PDIA4, PDIA6, PDLIM1, PDXP, PEA15, PEF1, PEPD, PFAS, PFDN5, PFN2, PGM1, PHF5A, PHF6, PIN4, PITPNB, PLAA, PLIN3, PLS3, PMVK, POLR2H, PPA1, PPIA, PPID, PPIH, PPM1G, PPME1, PPP1CB, PPP2R1A, PPP2R1B, PRKAR2A, PRKCSH, PRMT5, PRPF19, PRPSAP2, PRRC2C, PSMA1, PSMA3, PSMB4, PSMC5, PSMD10, PSMD11, PSMD12, PSMD13, PSMD2, PSMD6, PSMG1, PTRHD1, PYCR2, RABGGTB, RACK1, RAN, RANBP3, RAP1GDS1, RARS1, RBM8A, RBX1, RFC3, RLIG1, RNF114, RNH1, RO60, RPA2, RPL10, RPL10A, RPL11, RPL13, RPL19, RPL23, RPL28, RPL29, RPL3, RPL34, RPL35A, RPL37A, RPL38, RPL7A, RPL8, RPS11, RPS3, RPS3A, RPS5, RPS6, RPS6KB2, RRM1, RTRAF, SAE1, SAMHD1, SAP18, SART3, SBDS, SDE2, SDHA, SELENOF, SEPHS1, SEPTIN7, SEPTIN9, SF3A3, SFN, SGTA, SH3GLB1, SKP1, SMU1, SND1, SNRNP200, SNRPD2, SNRPE, SNRPF, SNX5, SNX6, SOD1, SPART, SRI, SRP14, SRP54, SRRT, SSB, STRAP, SUMO1, SYNCRIP, TARDBP, TARS1, TBCA, TBCB, TCEAL4, TFG, TIGAR, TIMCC, TK1, TKTL2, TLN1, TMPO, TNPO1, TOE1, TP53, TRAP1, TRAPPC3, TRIM28, TRIM33, TRIR, TRMT1, TRMT10C, TRUB1, TTC4, TXNDC12, TXNDC17, TXNDC5, TXNL1, TXNRD1, TYMS, UBAP2L, UBE2L3, UBE2M, UBLCP1, UBXN7, UCHL1, UPP1, USP5, VBP1, VTA1, WARS1, XPO5, XRCC5, XRCC6, YKT6, YTHDF2, YWHAQ, ZC3H15, ZNF207, ZPR1

Column: 41467_2023_36451_MOESM3_ESM.xlsx-Sheet-Enriched_proteins_from_H1299_cell_lysate_significant_in_both_comparisons_C2-eAp3A_vs_beads_and_vs_Ap3A_with_a_t-test_difference_1
Caption: the human AMPylated proteome, we designed and synthesised a C2,C2′-ethynyl-modified Ap3A probe (C2-eAp3A) (Fig. **1**)  Supplementary Data 1
Genes (168): AARS1, ACAT2, ACOT7, ACTR2, ACTR3, ADSL, ADSS2, ALDH2, ALDH6A1, ALDOA, ARPC1B, ASNS, ATP6V1A, BLVRB, C1orf174, CAPN2, CARHSP1, CARS1, CCT5, CCT6A, CDC37, CFL1, CHMP1A, CHORDC1, CIAPIN1, CLIC1, CLIC4, CLTC, CNBP, CNN3, COL4A5, CORO1C, COTL1, COX17, CPNE3, CTPS1, CTTN, CYFIP1, DARS1, DDX39B, DLD, DMD, DNAJC7, DPP9, DSTN, DUS2, DUT, ECHS1, EEF1B2, EFHD2, EIF3E, EIF3G, ELOC, EPRS1, ERP29, EXOSC4, FKBP4, FSCN1, GFUS, GLRX3, GSPT1, GSTO1, GSTP1, HARS1, HMGCS1, HNRNPA1, HNRNPH1, HNRNPK, HNRNPL, HPRT1, HSDL2, HSPH1, IL18, IMPDH2, KIF21A, LASP1, LMNA, LRPPRC, LRRFIP1, MAP2K3, MCM3, MCM6, MCMBP, MTPN, MYL6, NCAPH, NLE1, NOSIP, NPM1, OLA1, P4HB, PAFAH1B3, PCBP1, PCYT2, PDHA1, PDIA3, PDIA4, PDIA6, PEPD, PFAS, PFDN2, PLIN3, PLPBP, PLS3, PPP2R1A, PRDX3, PRDX5, PRKAR2A, PRPSAP2, PSAT1, PSMA1, PSMA3, PSMA4, PSMD12, PSMD13, PSMD2, PSMD7, PSMG1, RACK1, RANBP1, RANBP3, RARS1, RLIG1, RNH1, RPL10, RPL11, RPL28, RPL35A, RPL38, RPL7A, RPL8, RPS11, RPS19, RPS28, RPS3, RPS4X, RPS5, RRM1, S100A11, S100A16, SAE1, SCRN1, SERBP1, SH3BGRL3, SND1, SORD, SSB, STRAP, SUGT1, TAGLN2, TARS1, TBCA, TGM2, TIGAR, TPD52L2, TRIM28, TWF1, TXNDC12, TXNDC5, TXNL1, TXNRD1, UBA2, UBE2L3, UBE2M, USP14, WARS1, XPO5, YARS1

Column: 41467_2023_36451_MOESM5_ESM.xlsx-Sheet1-Enriched_proteins_in_both_cell_types_with_a_t-test_difference_1
Caption: Supplementary Data 3
Genes (109): ACAT2, ACTR2, ADSL, ADSS2, ALDH6A1, ALDOA, ASNS, ATP6V1A, BLVRB, C1orf174, CARHSP1, CCT5, CDC37, CHMP1A, CHORDC1, CIAPIN1, CLIC1, CLIC4, CNBP, CNN3, CORO1C, COX17, CPNE3, CTPS1, CTTN, DARS1, DDX39B, DLD, DNAJC7, DPP9, DSTN, DUS2, DUT, ECHS1, EIF3E, EIF3G, ELOC, EPRS1, EXOSC4, FKBP4, FSCN1, GFUS, GLRX3, GSTO1, HARS1, HMGCS1, HPRT1, HSDL2, HSPH1, IMPDH2, LASP1, LRRFIP1, MAP2K3, MCMBP, NCAPH, NLE1, NOSIP, P4HB, PCYT2, PDHA1, PDIA3, PDIA4, PDIA6, PEPD, PFAS, PLIN3, PLS3, PPP2R1A, PRKAR2A, PRPSAP2, PSMA1, PSMA3, PSMD12, PSMD13, PSMD2, PSMG1, RACK1, RANBP3, RARS1, RLIG1, RNH1, RPL10, RPL11, RPL28, RPL35A, RPL38, RPL7A, RPL8, RPS11, RPS3, RPS5, RPS6KB2, RRM1, SAE1, SND1, SSB, STRAP, TARS1, TBCA, TIGAR, TRIM28, TXNDC12, TXNDC5, TXNL1, TXNRD1, UBE2L3, UBE2M, WARS1, XPO5
